Gene lists read by software from the paper's tables and supplementary files (Rummagene). Names were converted to human gene symbols, whatever the organism studied; row order is not kept.

Genes (780): A4GALT, ABAT, ABCB9, ABCG1, ABCG4, ABHD3, ACE, ACER2, ACSBG1, ACSL6, ACTL6B, ACTN2, ACTRT3, ADAMTS7, ADAP1, ADCYAP1R1, ADGRA1, ADGRB1, ADGRF4, ADORA2A, AGAP2, AKNAD1, ALDH1A1, ALK, ALOXE3, ALX3, AMN, ANGPT2, ANKH, ANKRA2, ANKRD45, ANO6, ANO9, ANTKMT, AP1M2, APC2, APLP1, AQP5, ARC, ARHGAP28, ARHGDIG, ARHGEF28, ARHGEF3, ARK2C, ARMC7, ARNT2, ASCL1, ASIC1, ASIC4, ASPHD1, ASPNAT, ASTN1, ASTN2, ATCAY, ATL1, ATP1A3, ATP1B2, ATP2B2, ATP2B3, ATP4A, ATP6V1B2, ATP6V1G2, B3GNT2, B3GNT4, B3GNT8, B4GALNT4, B4GALT4, BAMBI, BARHL1, BCAM, BCAN, BCAT1, BCO2, BDKRB2, BEGAIN, BEND5, BEX2, BICDL1, BICDL2, BMP7, BOK, BRINP2, BRSK2, BSN, C11orf86, C1QL4, C2CD4A, C2CD4B, C3orf18, CABP1, CACNA1B, CACNA1C, CACNA1D, CACNA1H, CACNA2D4, CACNB1, CACNG2, CACNG7, CADM1, CADPS, CAMK2B, CAMK4, CAMSAP3, CARMIL1, CARMIL3, CBARP, CBLL1, CCDC148, CCDC184, CCL7, CCSER1, CD164L2, CD24, CDHR2, CDHR4, CDK5R2, CDO1, CDS1, CELF5, CELF6, CELSR3, CEND1, CFB, CHGA, CHGB, CHRNA3, CHRNA5, CHRNA7, CHRNB2, CHRNB4, CHST11, CIMAP1B, CLDN4, CLDN7, CLDN9, CLIP3, CLSTN3, CNTN2, COL11A2, COL17A1, COL27A1, COL9A2, CORO1A, CPE, CPLX1, CPNE5, CPNE7, CPNE9, CPZ, CRABP1, CREM, CRLF1, CSDC2, CYB561, CYP24A1, CYP2S1, DACT3, DAGLA, DAPK1, DAPK2, DBH, DBNDD1, DCN, DEFB129, DEGS1, DIRAS1, DISP2, DKK3, DLG4, DLGAP3, DLK1, DLK2, DLL3, DLX3, DMKN, DMTN, DNAI1, DNAI2, DNAJC12, DNM1, DNM3, DNMT3B, DOC2B, DPF3, DPP6, DQX1, DRC12, DRC5, DUSP15, DUSP2, DUSP4, DUSP8, DYDC1, DYSF, EBF4, ECEL1, EFNB3, EGR4, EHBP1L1, EHD3, EHHADH, ELAVL3, ELF3, ELMO1, ELOVL3, ELOVL7, ENGASE, EPAS1, EPB41L4A, EPB41L4B, EPCAM, EPHA10, EPHB2, EPHB6, EPHX1, ESPN, ESYT3, ETNK2, EYA2, FA2H, FAM107B, FAM110B, FAM162A, FAM163A, FAM167A, FAM20C, FAM234B, FAM43B, FAM78A, FAM89A, FBLL1, FBN1, FEV, FEZ1, FHDC1, FIBCD1, FILIP1, FITM2, FJX1, FMNL2, FN3K, FOS, FOXH1, FREY1, FRMD5, FRY, FUT1, FUT7, FZD9, GABRB3, GALNT3, GALNT6, GALNT9, GAPDHS, GAS6, GATA2, GCGR, GCH1, GDAP1, GDAP1L1, GFRA2, GIPR, GJD2, GLS2, GLT1D1, GNA14, GNAO1, GNG3, GNG7, GNG8, GNMT, GNPTG, GOLGA7B, GP1BA, GPD1, GPER1, GPHA2, GPR135, GPR139, GPR150, GPR22, GPR27, GPR62, GPRASP2, GPRIN1, GPRIN2, GRB7, GRHL2, GRIA2, GRID2IP, GRIN1, GUCY1A1, H2BC26, HAND1, HAP1, HCN2, HCN3, HES7, HHATL, HMOX1, HOMER2, HOPX, HOXB7, HOXC4, HPCA, HR, HS3ST6, HSD11B2, HSD17B14, HTR3A, ID1, IFITM10, IFT27, IGSF9, IL11, IL18, IL22RA1, IL4R, IMMP2L, INA, INPP5J, IQSEC3, ISL1, IVD, JAG2, JAKMIP1, JPH3, JPH4, KCNA7, KCNC1, KCND3, KCNG2, KCNH3, KCNH4, KCNH6, KCNJ11, KCNJ12, KCNJ4, KCNK2, KCNK3, KCNQ2, KCNT1, KCTD15, KIAA1614, KIF26B, KIFC2, KIRREL2, KISS1R, KLK7, KREMEN2, KRT1, KRT76, KRT8, L1CAM, LAD1, LAMB3, LBX2, LCP1, LCP2, LGR5, LHFPL5, LHX4, LHX6, LIN28A, LINGO1, LINGO3, LIX1, LPL, LRFN1, LRFN3, LRP11, LRP3, LRRC10B, LRRC3, LRRC4B, LRRC73, LRRC75A, LRRN2, LRRN4CL, LRTM2, LSR, LYNX1, LYPD3, LZTS1, MACROH2A2, MADD, MAFA, MAFB, MAN2A1, MANEAL, MAPK13, MAPK8IP1, MAPK8IP2, MAPT, MATK, MBOAT4, MCAM, MCF2L, MDGA1, MEGF11, METTL27, MGLL, MGMT, MKRN3, MLPH, MMD, MMP13, MPP2, MPP3, MPPED2, MPV17L, MREG, MTFP1, MYO3B, MYPOP, MYT1, NALF1, NAP1L2, NAP1L3, NCALD, NCAM1, NCAN, NECTIN1, NGFR, NIBAN3, NLGN3, NMNAT2, NNAT, NOVA2, NOXA1, NPAS1, NPHS1, NRGN, NRP2, NRSN1, NRXN1, NRXN2, NSG1, NSG2, NTN1, NTNG2, NTRK2, NUAK2, NXPH3, NXPH4, NYAP2, OGDHL, OLFM1, OLFM2, OSBPL10, OTUD7A, OVOL1, OVOL2, P2RX2, P2RX6, P2RY12, P2RY14, P2RY2, P2RY6, PACSIN1, PADI3, PAH, PAK6, PBLD, PC, PCDH1, PCDH9, PCDHA6, PCDHB11, PCDHB3, PCDHB4, PCDHB5, PCDHB8, PCDHGA1, PCGF1, PCSK1N, PDE10A, PDE9A, PDGFB, PDIA2, PDLIM1, PDXP, PDZD7, PENK, PEX5L, PGBD5, PHF21B, PHOX2A, PHYHIPL, PI16, PIK3CD, PIK3R5, PIMREG, PIP5K1B, PKLR, PKP3, PLAT, PLCB4, PLCH2, PLCXD1, PLEKHD1, PLK5, PLLP, PLVAP, PLXDC1, PLXND1, PNCK, PNMA8B, PNPLA1, PORCN, PPFIA2, PPFIA3, PPM1J, PPP1R14C, PPP1R1B, PPP1R3B, PPP1R3C, PPP2R5B, PRAMEF8, PRLHR, PROM2, PRR5, PRRT4, PRSS56, PSD, PSD2, PTK2B, PTP4A3, PTPN18, PTPRN, PTPRN2, PTPRR, RAB27A, RAB33A, RAB3A, RAB3B, RAB3C, RAB40B, RAI2, RAP1GAP2, RAPGEF5, RASD1, RASD2, RASSF7, RBFOX3, RBM11, RBM15, RBPMS, RCAN1, REEP6, RELL2, REM2, RESP18, RGN, RGS11, RGS17, RGS4, RGS9, RIIAD1, RIMBP2, RIMS4, RIPPLY3, RNF112, RNF217, RNF34, ROBO1, ROGDI, ROM1, RPH3A, RPH3AL, RPL39L, RPRML, RPS21, RPS6KL1, RSPH1, RSPH14, RTBDN, RTN1, RTN2, RTN4R, RTN4RL1, RUNDC3A, RXFP2, RYR2, S100A1, S100A5, S1PR5, SACK1A, SACK1E, SARM1, SATB1, SATL1, SBK1, SCAMP5, SCG2, SCG3, SCG5, SCN2A, SCN3B, SCRT1, SCRT2, SCUBE1, SDK2, SEC14L3, SEMA3G, SEMA5A, SEMA6D, SEPTIN3, SEZ6, SEZ6L2, SGSM3, SH2B2, SH2D2A, SH2D3C, SH3GL2, SH3GL3, SHANK2, SHANK3, SHC2, SHISA7, SHISAL1, SIPA1L2, SIX1, SLC10A4, SLC12A8, SLC13A3, SLC16A12, SLC16A5, SLC18A1, SLC18A3, SLC1A5, SLC22A12, SLC22A23, SLC22A25, SLC25A29, SLC26A3, SLC26A4, SLC29A1, SLC29A4, SLC2A3, SLC31A1, SLC35D3, SLC35G2, SLC37A1, SLC44A4, SLC45A1, SLC45A3, SLC4A11, SLC5A5, SLC6A2, SLC7A8, SLC8A2, SLC9A2, SLCO2B1, SLIT1, SMAGP, SMARCA1, SMCO4, SMIM17, SMPD3, SNAI3, SNAP25, SNCB, SNRK, SOX18, SPINT1, SPIRE2, SPOCK1, SPOCK2, SPP2, SPRN, SPRR1A, SPSB4, SPTBN4, ST6GALNAC2, ST6GALNAC3, ST8SIA1, STAC2, STAG2, STC1, STK32A, STK32C, STMN2, STMN3, STMN4, STX1A, STX1B, SULT2B1, SUSD2, SUSD4, SV2A, SVOP, SYN2, SYNGR3, SYP, SYPL2, SYT1, SYT17, SYT3, SYT4, SYT5, SYT7, SYTL4, TAC1, TAC4, TAGLN3, TBX3, TBX4, TDRD5, TDRD9, TEAD3, TESC, TEX101, TH, TIGD3, TLX2, TM4SF4, TM7SF2, TMCC2, TMCC3, TMEFF2, TMEM108, TMEM119, TMEM130, TMEM145, TMEM147, TMEM150B, TMEM150C, TMEM151B, TMEM176A, TMEM176B, TMEM178A, TMEM179, TMEM184A, TMEM198, TMEM229B, TMEM255B, TMEM266, TMEM35A, TMEM44, TMEM51, TMEM74, TMEM74B, TNK1, TNR, TOP6BL, TP53I11, TP73, TRIB3, TRIM6, TRIM9, TRMT9B, TRPC3, TRPM2, TSPAN1, TSPAN18, TSPAN7, TSPYL4, TTC12, TTC24, TTC9, TTLL11, TUBB3, TXK, UBE2QL1, ULK1, UNC5A, UNC5C, USP11, VAMP1, WNK2, WNT10A, WWC1, XKR7, YPEL4, ZAR1, ZMAT4, ZNF423, ZNF575, ZNF580
Column: Table3.XLS-Sheet1-Supplementary_Table_4_GENES_DOWN-REGULATED_IN_hrPC12_CELLS
Caption: The repressed, up-regulated and unchanged data, reported in the Tables **S3**  Click here for additional data file

Genes (738): A2M, ABCA9, ABCG2, ABLIM1, ABLIM3, ACADSB, ACTA1, ACTC1, ACTL7A, ACTL7B, ADAM11, ADAMTS1, ADAMTS12, ADAMTS15, ADAMTS9, ADGRF5, ADGRG1, ADGRL3, ADH7, ADIPOQ, AFAP1, AFAP1L1, AFF3, AGBL3, AHNAK2, AJUBA, AKAP12, AKAP6, AKNA, AMER1, AMOT, AMOTL2, ANGPT4, ANGPTL4, ANK1, ANK3, ANKRD1, ANO7, ANTXR1, ANXA1, ANXA5, AOX1, APBB1IP, APOLD1, ARG2, ARHGAP24, ARHGAP42, ARHGDIB, ARHGEF6, ARID5B, ARL4A, ARMC2, ARSL, AS3MT, ASAH1, ASAH2, ASB2, ASPH, ASS1, ATF3, ATG9B, ATP10A, ATP10D, ATP8B3, AXL, B4GALT5, BATF3, BCAR3, BCL2, BDH2, BFSP1, BHLHA15, BIRC3, BLNK, BMP6, C1QTNF12, C1QTNF3, C1QTNF6, C1R, C1RL, C1S, C1orf54, C7, CACNA1E, CALD1, CALHM5, CAMK2A, CAMKK1, CAP2, CARD6, CASP12, CASP4, CASQ2, CAV1, CAVIN1, CCDC110, CCDC138, CCDC141, CCDC158, CCDC74A, CCDC80, CCK, CCN1, CCN4, CCND2, CD109, CD14, CD2, CD200, CD44, CD55, CD83, CDC42EP1, CDH15, CDH16, CDH2, CDK6, CDKN1C, CFTR, CGA, CHCHD7, CHN2, CHRD, CHRDL1, CHST15, CLCA1, CLCA2, CLCA4, CLDN11, CLDN16, CLEC2D, CLIC4, CLMP, CLNK, CMA1, CMTM3, CNN1, CNTN5, COBL, COL12A1, COL16A1, COL18A1, COL1A1, COL1A2, COL3A1, COL5A1, COL5A2, COL5A3, COL6A1, COL6A2, COL6A3, COL6A6, COL8A1, COPG1, CORO6, COX6A2, CP, CPNE3, CRHR2, CRISPLD2, CROT, CRYAB, CRYZ, CSF1, CSGALNACT2, CSMD1, CSPG4, CST6, CTH, CTRB1, CXCL12, CYP11A1, CYP2S1, DAB2, DCBLD2, DENND2A, DEPTOR, DHRS9, DMRTA1, DNAH5, DNAI7, DNHD1, DPEP1, DRAM1, DRAXIN, DSE, DTNA, DTX3L, DUSP1, DUSP10, DUSP14, ECHDC2, EDEM1, EDN1, EDNRA, EEIG2, EFNB2, EHD2, EHF, ELMOD1, EML1, EMP1, EMP2, ENC1, ENO3, ENPP2, ENTHD1, ENTPD1, EPHA2, EPS8, ERC2, ERRFI1, ETS1, ETS2, ETV1, ETV6, EYA4, F3, F5, FAM114A1, FAM149A, FAM171B, FAM180A, FAM8A1, FAS, FAT1, FBLN2, FBXO24, FBXO4, FCGR2A, FCGRT, FETUB, FGF7, FGFR3, FGFRL1, FGG, FGGY, FHL1, FILIP1L, FITM1, FKBP14, FLRT1, FLRT3, FMO4, FMOD, FN1, FNDC5, FOSL1, FRK, FRMD4B, FRMPD1, FUBP1, FXYD5, FYB1, FZD1, GADD45A, GADD45G, GALNT5, GAS7, GASK1B, GBP2, GBP4, GBP5, GCA, GCK, GCOM1, GIPC2, GJA1, GJB3, GLB1L2, GLI1, GNB1, GPNMB, GPR146, GPR156, GPRC5A, GPRC5B, GPX8, GRAMD2B, GRIN2B, GRIP2, GRM1, GSDMD, GSG1, GSTA1, GSTCD, GZMB, HACD1, HAUS6, HEBP1, HERC6, HK3, HMCN1, HOXB13, HRC, HRCT1, HS3ST3A1, HS3ST3B1, HSF2BP, HSPB1, HSPB7, HTR2A, HTRA1, ICAM1, IFIH1, IFIT1, IFITM3, IGF1, IGFBP4, IGFBP5, IGFN1, IKZF2, IL17RE, IL1RAP, IL1RN, IL27RA, IL33, INPP5D, IP6K3, IPO5, IQSEC2, IRGM, IRX5, ISG15, ISL2, ITGA5, ITGA6, ITGA7, ITIH2, ITPRID2, ITPRIP, JSRP1, KASH5, KCNA4, KCNB2, KCND2, KDELR2, KIAA1217, KIF24, KIFC3, KIRREL1, KLF2, KLF6, KLHL13, KLHL27, KLHL30, KLHL31, KLHL41, KNG1, KRAS, KRT19, KRT80, LAMC2, LAMC3, LANCL3, LATS2, LCA5, LDHB, LDLRAD4, LFNG, LGALS3, LGALS9, LIF, LIFR, LILRB4, LMO7, LMOD1, LONRF1, LPAR3, LRIG3, LRP4, LSP1, LTBP1, LTBP2, MAB21L2, MACC1, MACF1, MAGI1, MAGI2, MAML2, MANEA, MAP3K7CL, MASP1, MATN2, MATN3, MB, MBNL1, MBOAT2, MCF2, MCUB, ME3, MECOM, MEF2C, MFGE8, MICAL1, MICAL2, MICB, MLLT3, MMP16, MMP3, MPEG1, MPP4, MSI2, MSLN, MTAP, MTMR12, MTNR1A, MUSK, MX1, MX2, MXRA8, MYB, MYBPH, MYH2, MYL11, MYLK, MYO10, MYO1E, MYO1G, MYO5B, MYOD1, MYOF, MYOG, MYOM2, NAALADL2, NADK, NDRG1, NEB, NEBL, NEDD9, NELL2, NEXN, NFIA, NHSL2, NID2, NMUR1, NNT, NOD1, NOTCH1, NOTCH2, NQO2, NR1I3, NR1I4, NR3C2, NRG1, NSUN3, NT5C1B, NTS, NYX, OGN, OLAH, OLFML2B, OLFML3, ORM1, OSR1, OSTC, P2RX5, P3H2, PAK1, PAK3, PALLD, PAPSS2, PARD3B, PARP8, PBX1, PCDH17, PCDH19, PCDH7, PCDHGA10, PCDHGA2, PCOLCE, PCP4, PDGFC, PDGFRB, PDIA4, PDLIM4, PDLIM5, PDZRN3, PFKFB1, PHF11, PHLDB2, PHYH, PI4K2B, PKP2, PLA2G4A, PLA2G4D, PLAAT1, PLAAT3, PLAG1, PLAUR, PLCE1, PLCL2, PLD1, PLIN2, PLK2, PLPP3, PLSCR4, PLTP, PML, PMP22, POLN, PPIC, PPP1R14B, PRAG1, PREX2, PRICKLE1, PRKAA2, PRKAG3, PROCR, PRR11, PRRG4, PRSS35, PSD3, PSD4, PTGDS, PTGER3, PTGER4, PTGS1, PTPN22, PTPRD, PWWP3B, QKI, RAB30, RAB31, RAB32, RAB7B, RABGAP1L, RAD54L, RAET1L, RANBP3L, RAPGEF4, RAPSN, RASEF, RASGRF1, RASGRP3, RASL11B, RASSF9, RAVER2, RBFOX1, RBM20, RBMS1, RBP2, RCN1, RER1, REST, RFTN2, RGL1, RGMA, RGS16, RGS3, RHPN2, RIGI, RILP, RIN1, RIN3, RIPK3, RNASE4, RNASEL, RND3, RNF182, RNF183, ROCK2, RORB, ROS1, RPL32, RRAD, RSAD2, RTP4, RUNX1, S100A10, S100A11, S100A16, S100A4, SAMD9L, SAT1, SBK2, SCHIP1, SCN4B, SCRN1, SEC16B, SEC31A, SELENOP, SEMA3B, SEMA3C, SEMA6C, SERPINA1, SERPINA11, SERPINB11, SERPINB7, SERPINB9, SERPINE2, SESTD1, SGCA, SGCG, SGMS2, SH3BP4, SH3GLB1, SH3TC1, SH3TC2, SHOX2, SKAP1, SKAP2, SKI, SKIDA1, SLC16A2, SLC17A3, SLC1A2, SLC1A3, SLC24A3, SLC25A18, SLC25A48, SLC2A1, SLC2A10, SLC2A9, SLC40A1, SLC4A2, SLC4A4, SLC6A7, SLFN12, SMAD3, SMARCD3, SMO, SMYD1, SNCG, SNX24, SOHLH2, SORBS2, SORCS2, SP100, SP140, SPARC, SPATA13, SPATA6, SPON1, SRGAP1, ST3GAL2, STARD13, STBD1, STEAP1, STEAP2, STRA6, STX11, STYK1, SULF2, SV2B, SVBP, SYDE1, SYNPO, SYNPO2L, SYPL1, SYTL5, TCAF2, TCEA3, TCF7L1, TDRD7, TEX15, TGFA, TGFB2, TGFBI, TGIF1, TGM2, THBS2, THBS4, THEMIS2, TIMP3, TINAGL1, TLR3, TLR6, TMCO4, TMEM106B, TMEM140, TMEM243, TMEM43, TMEM47, TMEM64, TMPRSS2, TMTC2, TNFRSF11B, TNFRSF21, TNFRSF8, TNFSF10, TNFSF15, TNFSF18, TNN, TNNC1, TNNC2, TNNI1, TNNI2, TNNT3, TNXB, TPBG, TPM2, TRIB1, TRIL, TRIM34, TRIM55, TRIQK, TRPM5, TRPS1, TSHR, TSLIG1, TSPAN9, TSPO, TSPYL5, TTC23, TTLL6, TXNRD3, UACA, UAP1, UNC45B, UPP1, USP18, USP43, VANGL1, VASN, VAV3, VDR, VEGFC, VGLL4, VIM, VKORC1L1, VNN1, VWA1, VWA5A, VWDE, VWF, WEE2, WFDC1, WIF1, WWC3, XIRP1, YAP1, ZBTB20, ZC3H12D, ZCCHC24, ZEB2, ZFAND4, ZNF703
Column: Table4.XLS-Sheet1-Supplementary_Table_5
Caption: genes were up-regulated more than 1000-fold, and 171 from 100 to 1000 fold (Table **S4**)  Click here for additional data file

Genes (455): ABLIM2, ACAN, ACY1, ADAM12, ADAMTS20, ADCY5, AFF1, AGAP1, AGPAT2, AGPAT4, AHCYL2, AK2, AKAP10, AKAP8L, AKR7A2, ALDH7A1, ALKBH2, AMFR, ANKRD11, ANKRD2, AP2A2, AP3D1, ARAP3, ARHGAP21, ARMC5, ARPP19, ART5, ARV1, ASAP2, ASCL2, ATF1, ATXN10, AXIN2, AZIN1, BANP, BCR, BID, BIN1, BMP2, BNIP3L, BRD1, BTBD1, BTBD3, BUB3, C1QL1, C2CD2, CADM2, CAMK1G, CAMTA1, CBLN1, CBY1, CCM2, CCPG1, CD74, CDH1, CDH13, CDK5R1, CDK5RAP2, CDON, CEACAM16, CEBPG, CELSR2, CEP170, CEP72, CHD1, CHRNA4, CHTF18, CLCNKB, CLDN15, CLNS1A, CLPTM1L, CNGB1, CNNM3, CNOT1, CNOT9, COG1, COL11A1, COL4A2, CPEB1, CPPED1, CRH, CSNK2A1, DCAF17, DDX25, DDX6, DENND2B, DET1, DGAT1, DLC1, DMC1, DNAJB2, DNAL4, DNMT3A, DOCK8, DOCK9, DOK7, DPF2, DPYSL4, DUSP16, DYNLT1, EFHC1, EGFL7, EHMT1, EIF3M, EIF4B, ELAC2, ELFN1, ELL3, EMILIN3, EPM2A, ERC1, ERP29, EXOC3, EXT1, EZH2, FANK1, FASTKD2, FASTKD4, FBLN1, FBXO2, FES, FEZ2, FICD, FLYWCH1, FNTA, FOXC1, FOXD2, FTH1, GALNT2, GALNT7, GCC2, GGCX, GLIS2, GLRX3, GMDS, GPAM, GRB10, GRM4, GSR, H2AX, HACD2, HAUS1, HAUS8, HCCS, HCN4, HDAC4, HHIPL2, HLCS, HMBS, HMX1, HNRNPUL1, HOOK1, HOOK2, HSBP1, HSDL2, HYCC1, ICAM5, ICOSLG, ID3, IFI30, IGF2R, IKBKG, INSIG2, ITGB1BP1, ITPK1, ITSN1, JADE2, KATNAL1, KBTBD11, KBTBD8, KCNE3, KCNG1, KCTD1, KCTD5, KHDRBS3, KIF26A, KIF5B, KIRREL3, KIT, KLF10, KLHL29, KLHL7, L3MBTL4, LARGE1, LCN12, LEFTY2, LETM1, LGALS1, LHFPL2, LIPG, LPIN3, LRFN4, LRPAP1, LRRC4, LSG1, LSM14A, MAD1L1, MANSC1, MAP1LC3B, MAP2K1, MAP2K3, MAP3K4, MCFD2, MCM10, MED10, MELK, METTL14, METTL8, MEX3C, MGAT3, MGAT5B, MICAL2, MNT, MR1, MRPL19, MUC6, MUL1, MYLIP, MYNN, MYO1D, MYO9B, N4BP1, NAB2, NACAD, NBEAL2, NDRG4, NFATC2, NFIC, NFKBID, NFRKB, NOC2L, NOMO1, NOS2, NPEPL1, NPHP4, NPM2, NPPA, NPTN, NPTXR, NR4A1, NRF1, NTNG1, NXT1, OLFML1, ONECUT1, OPLAH, PAPPA, PAQR4, PARD3, PARVA, PARVB, PCSK6, PDCD4, PDCD6IP, PDGFA, PDGFRA, PDYN, PEPD, PFN1, PGM1, PGM2L1, PGS1, PHF2, PIGM, PIK3R2, PISD, PITPNB, PKD1, PLEKHA5, PLEKHH3, PLEKHM1, PLOD3, PLPP2, PLPP7, POLN, POMC, PPIF, PPIH, PRDM10, PRDM2, PRELID2, PRKAG2, PRKRIP1, PRSS22, PSMB9, PSMG3, PSRC1, PTPRT, PUS3, PUS7, RAB20, RAB4A, RAB7A, RABGGTA, RANBP3, RAP1GAP, RCN3, REN, REPS2, RERE, RFX3, RGL2, RHBDL3, RNF11, RNF167, RNGTT, RPIA, RPL37, RPS16, RPS20, RPTOR, RPUSD1, RPUSD4, RRAGC, RSBN1L, RSF1, RSU1, RUNX1T1, RWDD3, SAMD11, SARDH, SCAMP1, SCARA5, SCMH1, SCO1, SEC14L1, SEMA4D, SGK1, SH3BP1, SHPK, SIK1, SIM2, SLC10A6, SLC15A4, SLC26A1, SLC29A3, SLC2A12, SLC6A3, SLC6A6, SLC7A14, SLC8A3, SLC9A3, SLC9A8, SLCO4A1, SMARCA2, SMARCC1, SMOC1, SMUG1, SMYD3, SNAI1, SND1, SNRPA1, SNX13, SNX29, SOCS5, SOX7, SPATA2, SPATC1, SPMAP2, SRPK2, ST3GAL1, ST8SIA3, STIM2, STOML1, STX2, SUCLG1, SUDS3, SYT9, TAF5, TAF8, TAPT1, TBC1D22A, TBC1D2B, TEAD1, TENT2, TERT, TFIP11, TFRC, TGFB1, TGM1, TGM4, THEM4, THY1, TIMM44, TM4SF1, TMEM114, TMEM116, TMEM125, TMEM160, TMEM165, TMEM167A, TMEM168, TMEM205, TMEM231, TMOD2, TMOD3, TNFAIP2, TNFAIP8, TNFRSF13B, TNIP2, TNKS, TNNT2, TNS1, TOMM20, TP53BP2, TPD52L1, TPPP, TPRA1, TRAM2, TRIM27, TRIM44, TRIM67, TRPV1, TRPV2, TSC2, TSPAN2, TUBB6, TYW1, UBE2G2, UBL3, UBR5, UFM1, UNC13D, UNG, USP37, VAMP2, VAMP3, VHL, VIPR2, VRK3, WASL, WDR7, WFS1, WIPI2, WT1, XKR6, XPO7, XYLT1, YTHDF3, YWHAG, YWHAH, ZBTB2, ZC3H12A, ZC3H18, ZC3H4, ZCCHC14, ZCCHC2, ZDHHC3, ZFP41, ZFP57, ZFPM1, ZMIZ1, ZMYND19, ZNF276, ZSCAN29
Column: Table5.XLS-Sheet1-Supplementary_Table_5_UNCHANGED_RE-1-POSITIVE_GENES_as_for_Johnson_et_al_PLoS_Genetics_2012
Caption: The repressed, up-regulated and unchanged data, reported in the Tables S3–**S5**  Click here for additional data file

Paper: PMC4639699
